Paper: PMC8021586 (part 2 of 2)
Gene lists read by software from the paper's tables and supplementary files (Rummagene). Names were converted to human gene symbols, whatever the organism studied; row order is not kept.

Column: 41598_2021_86974_MOESM3_ESM.xlsx-5_Unique_to_desma_GO-BP-Unnamed_19
Caption: revealed 14 and 7 muscle-related TFs unique to desma and desmb, respectively (Supplementary Table **S2**)  Supplementary Table S2
Genes (17): ARNT2, GABPA, HOXA11, HOXA5, HOXC10, KAT8, LTF, NR4A3, PHF8, PPARA, PRAME, RXRB, SIX4, SOX9, TBX22, TEAD1, YBX1

Column: 41598_2021_86974_MOESM3_ESM.xlsx-5_Unique_to_desma_GO-BP-Unnamed_20
Caption: revealed 14 and 7 muscle-related TFs unique to desma and desmb, respectively (Supplementary Table **S2**)  Supplementary Table S2
Genes (12): ATF4, GABPA, MECP2, MEIS2, PHF8, PRAME, SALL4, SIX4, SOX9, SUMO1, TEAD1, TEAD2

Column: 41598_2021_86974_MOESM3_ESM.xlsx-5_Unique_to_desma_GO-BP-Unnamed_21
Caption: revealed 14 and 7 muscle-related TFs unique to desma and desmb, respectively (Supplementary Table **S2**)  Supplementary Table S2
Genes (12): DBP, HOXA5, HSF2, LTF, NFKB1, NFYA, OSR2, SIX3, SOX1, SOX9, TBX22, TEAD2

Column: 41598_2021_86974_MOESM3_ESM.xlsx-5_Unique_to_desma_GO-BP-Unnamed_22
Caption: revealed 14 and 7 muscle-related TFs unique to desma and desmb, respectively (Supplementary Table **S2**)  Supplementary Table S2
Genes (13): ARNT2, DBP, E2F2, GABPA, KAT5, KLF11, MSX2, NFYC, NR4A2, OSR2, PRAME, SIX3, TEAD3

Column: 41598_2021_86974_MOESM3_ESM.xlsx-5_Unique_to_desma_GO-BP-Unnamed_23
Caption: revealed 14 and 7 muscle-related TFs unique to desma and desmb, respectively (Supplementary Table **S2**)  Supplementary Table S2
Genes (13): ARNT2, ESX1, ETV7, KAT5, KAT8, MSX2, NFYA, PPARD, RFX3, SIX4, SOX9, SUMO1, TEAD2

Column: 41598_2021_86974_MOESM3_ESM.xlsx-5_Unique_to_desma_GO-BP-Unnamed_24
Caption: revealed 14 and 7 muscle-related TFs unique to desma and desmb, respectively (Supplementary Table **S2**)  Supplementary Table S2
Genes (12): ESX1, FOXF1, HMGA2, KAT8, NFYA, PRAME, RFX3, SALL4, SIX4, SOX9, TEAD1, TEAD3

Column: 41598_2021_86974_MOESM3_ESM.xlsx-5_Unique_to_desma_GO-BP-Unnamed_25
Caption: revealed 14 and 7 muscle-related TFs unique to desma and desmb, respectively (Supplementary Table **S2**)  Supplementary Table S2
Genes (11): FOXF1, GABPA, HMGA2, HSF2, MYOG, NFYC, NR1D2, RFX3, SOX9, SUMO1, TEAD1

Column: 41598_2021_86974_MOESM3_ESM.xlsx-5_Unique_to_desma_GO-BP-Unnamed_26
Caption: revealed 14 and 7 muscle-related TFs unique to desma and desmb, respectively (Supplementary Table **S2**)  Supplementary Table S2
Genes (10): ESRRG, HMGA2, HOXA5, IRF7, NR1D2, OSR2, RFX3, SALL4, TEAD1, TEAD2

Column: 41598_2021_86974_MOESM3_ESM.xlsx-5_Unique_to_desma_GO-BP-Unnamed_27
Caption: revealed 14 and 7 muscle-related TFs unique to desma and desmb, respectively (Supplementary Table **S2**)  Supplementary Table S2
Genes (11): GABPA, HMGA2, HNF1B, HOXA5, HOXD3, KLF11, MLXIPL, NR0B1, RFX3, SIX3, TEAD3

Column: 41598_2021_86974_MOESM3_ESM.xlsx-5_Unique_to_desma_GO-BP-Unnamed_28
Caption: revealed 14 and 7 muscle-related TFs unique to desma and desmb, respectively (Supplementary Table **S2**)  Supplementary Table S2
Genes (10): GABPA, HNF1B, ISL1, KAT8, MSX2, MYOG, MZF1, NR1D2, POU3F3, TEAD2

Column: 41598_2021_86974_MOESM3_ESM.xlsx-5_Unique_to_desma_GO-BP-Unnamed_29
Caption: revealed 14 and 7 muscle-related TFs unique to desma and desmb, respectively (Supplementary Table **S2**)  Supplementary Table S2
Genes (13): ATF4, CLOCK, ESRRG, ESX1, HMG20B, ISL1, KLF11, MLXIPL, NFKB1, NR1D2, POU4F1, TEAD2, TEAD3

Column: 41598_2021_86974_MOESM3_ESM.xlsx-5_Unique_to_desma_GO-BP-Unnamed_30
Caption: revealed 14 and 7 muscle-related TFs unique to desma and desmb, respectively (Supplementary Table **S2**)  Supplementary Table S2
Genes (13): BCOR, ESRRG, HOXB7, MEIS2, MLXIPL, MYOG, POU3F3, POU4F1, RFX3, SOX9, TEAD3, TFDP1, XBP1

Column: 41598_2021_86974_MOESM3_ESM.xlsx-5_Unique_to_desma_GO-BP-Unnamed_31
Caption: revealed 14 and 7 muscle-related TFs unique to desma and desmb, respectively (Supplementary Table **S2**)  Supplementary Table S2
Genes (12): AEBP2, HMGA2, KLF13, LMX1A, MYOG, NFKB1, OSR2, POU3F3, POU4F1, PPARA, TEAD1, VSX1

Column: 41598_2021_86974_MOESM3_ESM.xlsx-5_Unique_to_desma_GO-BP-Unnamed_32
Caption: revealed 14 and 7 muscle-related TFs unique to desma and desmb, respectively (Supplementary Table **S2**)  Supplementary Table S2
Genes (13): ATF4, BCOR, CLOCK, CTCFL, ELF4, GABPA, KLF11, NFKB1, NFYA, NR1D2, NR4A2, OSR2, POU3F3

Column: 41598_2021_86974_MOESM3_ESM.xlsx-5_Unique_to_desma_GO-BP-Unnamed_33
Caption: revealed 14 and 7 muscle-related TFs unique to desma and desmb, respectively (Supplementary Table **S2**)  Supplementary Table S2
Genes (12): CTCFL, ETV7, IRF7, KLF13, LHX9, MLXIPL, NFKB1, NR0B1, NR1D2, PPARA, RFX3, TEAD2

Column: 41598_2021_86974_MOESM3_ESM.xlsx-5_Unique_to_desma_GO-BP-Unnamed_34
Caption: revealed 14 and 7 muscle-related TFs unique to desma and desmb, respectively (Supplementary Table **S2**)  Supplementary Table S2
Genes (12): CLOCK, CTCFL, HNF1B, HOXB3, ISL1, KLF6, MLXIPL, MSX2, NR0B1, NR4A3, PPARD, TEAD3

Column: 41598_2021_86974_MOESM3_ESM.xlsx-5_Unique_to_desma_GO-BP-Unnamed_35
Caption: revealed 14 and 7 muscle-related TFs unique to desma and desmb, respectively (Supplementary Table **S2**)  Supplementary Table S2
Genes (11): ATM, ELF2, ESRRG, HOXB2, ISL1, LHX9, MLXIPL, NFIB, OSR2, POU4F1, TCF15

Column: 41598_2021_86974_MOESM3_ESM.xlsx-5_Unique_to_desma_GO-BP-Unnamed_36
Caption: revealed 14 and 7 muscle-related TFs unique to desma and desmb, respectively (Supplementary Table **S2**)  Supplementary Table S2
Genes (10): ELF4, ESX1, HOXD3, IRF7, KLF11, KLF6, MEIS2, MZF1, POU3F3, PPARD

Column: 41598_2021_86974_MOESM3_ESM.xlsx-5_Unique_to_desma_GO-BP-Unnamed_37
Caption: revealed 14 and 7 muscle-related TFs unique to desma and desmb, respectively (Supplementary Table **S2**)  Supplementary Table S2
Genes (10): BCOR, ELF2, IRF7, KLF13, MZF1, NFKB1, POU3F3, PPARA, RFX3, TFDP1

Column: 41598_2021_86974_MOESM3_ESM.xlsx-5_Unique_to_desma_GO-BP-Unnamed_38
Caption: revealed 14 and 7 muscle-related TFs unique to desma and desmb, respectively (Supplementary Table **S2**)  Supplementary Table S2
Genes (9): CLOCK, ELF2, ELF4, HNF1B, MSX2, MZF1, NFKB1, NR4A2, PPARA

Column: 41598_2021_86974_MOESM3_ESM.xlsx-5_Unique_to_desma_GO-BP-Unnamed_39
Caption: revealed 14 and 7 muscle-related TFs unique to desma and desmb, respectively (Supplementary Table **S2**)  Supplementary Table S2
Genes (10): ATF6, CLOCK, ETV7, HOXB7, IRF7, LMX1A, NR4A2, PPARA, RFX1, TCF15

Column: 41598_2021_86974_MOESM3_ESM.xlsx-5_Unique_to_desma_GO-BP-Unnamed_40
Caption: revealed 14 and 7 muscle-related TFs unique to desma and desmb, respectively (Supplementary Table **S2**)  Supplementary Table S2
Genes (10): ATF4, ELF4, ESX1, ETV7, HOXB7, HOXD3, ISL1, NR4A3, PPARD, VSX1

Column: 41598_2021_86974_MOESM3_ESM.xlsx-5_Unique_to_desma_GO-BP-Unnamed_41
Caption: revealed 14 and 7 muscle-related TFs unique to desma and desmb, respectively (Supplementary Table **S2**)  Supplementary Table S2
Genes (7): ATF4, ETV7, IRF7, MLXIPL, PPARA, PPARD, RFX3

Column: 41598_2021_86974_MOESM3_ESM.xlsx-5_Unique_to_desma_GO-BP-Unnamed_42
Caption: revealed 14 and 7 muscle-related TFs unique to desma and desmb, respectively (Supplementary Table **S2**)  Supplementary Table S2
Genes (7): CLOCK, HNF1B, HOXB3, NR4A3, PPARA, PPARD, TFDP1

Column: 41598_2021_86974_MOESM3_ESM.xlsx-5_Unique_to_desma_GO-BP-Unnamed_43
Caption: revealed 14 and 7 muscle-related TFs unique to desma and desmb, respectively (Supplementary Table **S2**)  Supplementary Table S2
Genes (6): ATF4, ELF2, GCM1, HOXB2, NFIB, RFX1

Column: 41598_2021_86974_MOESM3_ESM.xlsx-5_Unique_to_desma_GO-BP-Unnamed_44
Caption: revealed 14 and 7 muscle-related TFs unique to desma and desmb, respectively (Supplementary Table **S2**)  Supplementary Table S2
Genes (6): FOXC2, IRF7, LMX1A, MZF1, POU3F3, PPARD

Column: 41598_2021_86974_MOESM3_ESM.xlsx-5_Unique_to_desma_GO-BP-Unnamed_45
Caption: revealed 14 and 7 muscle-related TFs unique to desma and desmb, respectively (Supplementary Table **S2**)  Supplementary Table S2
Genes (5): BCOR, ELF4, ETV7, NFIX, PPARA

Column: 41598_2021_86974_MOESM3_ESM.xlsx-5_Unique_to_desma_GO-BP-Unnamed_46
Caption: revealed 14 and 7 muscle-related TFs unique to desma and desmb, respectively (Supplementary Table **S2**)  Supplementary Table S2
Genes (5): CLOCK, IRF7, MZF1, PRKDC, TFDP1

Column: 41598_2021_86974_MOESM3_ESM.xlsx-5_Unique_to_desma_GO-BP-Unnamed_47
Caption: revealed 14 and 7 muscle-related TFs unique to desma and desmb, respectively (Supplementary Table **S2**)  Supplementary Table S2
Genes (5): ATF6, CEBPG, ELF2, HOXB3, PPARA

Column: 41598_2021_86974_MOESM3_ESM.xlsx-5_Unique_to_desma_GO-BP-Unnamed_48
Caption: revealed 14 and 7 muscle-related TFs unique to desma and desmb, respectively (Supplementary Table **S2**)  Supplementary Table S2
Genes (5): CLOCK, ELF4, FOXK2, HOXB2, HOXB7

Column: 41598_2021_86974_MOESM3_ESM.xlsx-5_Unique_to_desma_GO-BP-Unnamed_49
Caption: revealed 14 and 7 muscle-related TFs unique to desma and desmb, respectively (Supplementary Table **S2**)  Supplementary Table S2
Genes (5): ATF4, IRF7, LHX9, MZF1, RXRB

Column: 41598_2021_86974_MOESM3_ESM.xlsx-6_Unique_to_desmb_GO-BP-Genes
Caption: revealed 14 and 7 muscle-related TFs unique to desma and desmb, respectively (Supplementary Table **S2**)  Supplementary Table S2
Genes (56): AIRE, ARID5B, ATF1, BARHL1, BHLHE41, BMI1, CDC5L, COL11A2, CTNNB1, DLX6, DMBX1, E2F8, FOXL2, FOXO6, GCM2, HDAC1, HEY2, HIRA, HOXA1, HOXA7, ID2, JUNB, LIN54, MESP1, MSX1, MYBL1, NFAT5, NFATC2, NFATC3, NFE2L1, NKX2-1, NPAT, NR1I3, PAX7, PEBP1, PITX2, PLAU, PTEN, PTF1A, SMARCB1, SMARCC2, SNAI1, SNAI2, SOX18, SOX4, SOX7, SPZ1, TBL1X, TBX21, TCF7, TFE3, TOPORS, TWIST2, UBTF, ZFHX3, ZIC3

Column: 41598_2021_86974_MOESM3_ESM.xlsx-6_Unique_to_desmb_GO-BP-Unnamed_9
Caption: revealed 14 and 7 muscle-related TFs unique to desma and desmb, respectively (Supplementary Table **S2**)  Supplementary Table S2
Genes (40): ARID5B, BARHL1, BMI1, COL11A2, CTNNB1, DLX4, DMBX1, E2F8, FOXL2, HDAC1, HEY2, HNF4G, HOXA1, HOXA7, ID2, JUNB, MESP1, MSX1, NFAT5, NFATC2, NFATC3, NFE2L1, NKX2-1, PITX2, PROP1, PTEN, PTF1A, SMARCB1, SMARCC2, SNAI1, SNAI2, SOX18, SOX4, SOX7, TBL1X, TCF7, TOPORS, UBTF, ZBTB49, ZFHX3

Column: 41598_2021_86974_MOESM3_ESM.xlsx-6_Unique_to_desmb_GO-BP-Unnamed_10
Caption: revealed 14 and 7 muscle-related TFs unique to desma and desmb, respectively (Supplementary Table **S2**)  Supplementary Table S2
Genes (30): AIRE, ALX1, ARID5B, CTNNB1, E2F8, HDAC1, HEY2, HOXA1, HOXA7, JUNB, MESP1, MSX1, NFAT5, NFATC2, NKX2-1, NR2F6, PITX2, PTEN, SMARCB1, SMARCC2, SNAI1, SNAI2, SOX4, SOX7, TBL1X, TOPORS, UBTF, ZBTB49, ZFHX3, ZIC3

Column: 41598_2021_86974_MOESM3_ESM.xlsx-6_Unique_to_desmb_GO-BP-Unnamed_11
Caption: revealed 14 and 7 muscle-related TFs unique to desma and desmb, respectively (Supplementary Table **S2**)  Supplementary Table S2
Genes (23): AIRE, ALX1, BMI1, CTNNB1, FOXI2, FOXL2, HDAC1, HLF, JUNB, NR1I3, NR2F6, PROP1, PTEN, PTF1A, SMARCB1, SNAI2, SOX4, SOX7, TBL1X, TCF7, TOPORS, TWIST2, UBTF

Column: 41598_2021_86974_MOESM3_ESM.xlsx-6_Unique_to_desmb_GO-BP-Unnamed_12
Caption: revealed 14 and 7 muscle-related TFs unique to desma and desmb, respectively (Supplementary Table **S2**)  Supplementary Table S2
Genes (17): ALX1, BHLHE41, CTNNB1, DLX6, HDAC1, HLF, HNF4G, MSX1, NFATC3, NR1I3, ONECUT3, PRRX2, SNAI2, SOX4, TCF7, TOPORS, TWIST2

Column: 41598_2021_86974_MOESM3_ESM.xlsx-6_Unique_to_desmb_GO-BP-Unnamed_13
Caption: revealed 14 and 7 muscle-related TFs unique to desma and desmb, respectively (Supplementary Table **S2**)  Supplementary Table S2
Genes (11): AIRE, ARID5B, BHLHE41, FOXI2, JUNB, NFATC2, NFATC3, PRRX2, PTEN, SOX7, TOPORS

Column: 41598_2021_86974_MOESM3_ESM.xlsx-6_Unique_to_desmb_GO-BP-Unnamed_14
Caption: revealed 14 and 7 muscle-related TFs unique to desma and desmb, respectively (Supplementary Table **S2**)  Supplementary Table S2
Genes (12): ARID5B, BMI1, FERD3L, FOXL2, HNF4G, MYBL1, NFATC2, ONECUT3, SOX4, SOX7, TBX21, TOPORS

Column: 41598_2021_86974_MOESM3_ESM.xlsx-6_Unique_to_desmb_GO-BP-Unnamed_15
Caption: revealed 14 and 7 muscle-related TFs unique to desma and desmb, respectively (Supplementary Table **S2**)  Supplementary Table S2
Genes (10): BHLHE41, BMI1, DMBX1, FERD3L, FEV, HDAC1, NFATC2, NPAT, SOX4, UBTF

Column: 41598_2021_86974_MOESM3_ESM.xlsx-6_Unique_to_desmb_GO-BP-Unnamed_16
Caption: revealed 14 and 7 muscle-related TFs unique to desma and desmb, respectively (Supplementary Table **S2**)  Supplementary Table S2
Genes (10): BMI1, DMBX1, ELF5, FERD3L, NPAT, NR1I3, NR2F6, SOX18, YY2, ZNF217

Column: 41598_2021_86974_MOESM3_ESM.xlsx-6_Unique_to_desmb_GO-BP-Unnamed_17
Caption: revealed 14 and 7 muscle-related TFs unique to desma and desmb, respectively (Supplementary Table **S2**)  Supplementary Table S2
Genes (8): DMBX1, GTF2IRD1, ID2, SOX18, UBTF, YY2, ZBTB49, ZIC3

Column: 41598_2021_86974_MOESM3_ESM.xlsx-6_Unique_to_desmb_GO-BP-Unnamed_18
Caption: revealed 14 and 7 muscle-related TFs unique to desma and desmb, respectively (Supplementary Table **S2**)  Supplementary Table S2
Genes (8): ALX1, FEV, HNF4G, ID2, PITX2, SOX18, TBX21, ZIC3

Column: 41598_2021_86974_MOESM3_ESM.xlsx-6_Unique_to_desmb_GO-BP-Unnamed_19
Caption: revealed 14 and 7 muscle-related TFs unique to desma and desmb, respectively (Supplementary Table **S2**)  Supplementary Table S2
Genes (9): CEBPZ, ELF5, HEY2, ID2, NPAT, PTF1A, TBX21, YY2, ZIC3

Column: 41598_2021_86974_MOESM3_ESM.xlsx-6_Unique_to_desmb_GO-BP-Unnamed_20
Caption: revealed 14 and 7 muscle-related TFs unique to desma and desmb, respectively (Supplementary Table **S2**)  Supplementary Table S2
Genes (9): ALX1, HEY2, NFE2L1, NKX2-1, SOX18, SOX4, TBX21, UBTF, YY2

Column: 41598_2021_86974_MOESM3_ESM.xlsx-6_Unique_to_desmb_GO-BP-Unnamed_21
Caption: revealed 14 and 7 muscle-related TFs unique to desma and desmb, respectively (Supplementary Table **S2**)  Supplementary Table S2
Genes (10): ALX1, CEBPZ, HEY2, HOXA1, HOXA7, NKX2-1, SNAI1, SOX18, UBTF, ZIC3

Column: 41598_2021_86974_MOESM3_ESM.xlsx-6_Unique_to_desmb_GO-BP-Unnamed_22
Caption: revealed 14 and 7 muscle-related TFs unique to desma and desmb, respectively (Supplementary Table **S2**)  Supplementary Table S2
Genes (10): CTNNB1, HEY2, HOXA7, NFE2L1, NKX2-1, PITX2, SNAI2, ZIC3, ZNF217, ZNF589

Column: 41598_2021_86974_MOESM3_ESM.xlsx-6_Unique_to_desmb_GO-BP-Unnamed_23
Caption: revealed 14 and 7 muscle-related TFs unique to desma and desmb, respectively (Supplementary Table **S2**)  Supplementary Table S2
Genes (9): ALX1, CTNNB1, GTF2IRD1, JUNB, NKX2-1, PITX2, TBL1X, TBX21, ZNF217

Column: 41598_2021_86974_MOESM3_ESM.xlsx-6_Unique_to_desmb_GO-BP-Unnamed_24
Caption: revealed 14 and 7 muscle-related TFs unique to desma and desmb, respectively (Supplementary Table **S2**)  Supplementary Table S2
Genes (9): ALX1, CTNNB1, HEY2, HOXA1, HOXA7, JUNB, PITX2, SOX7, TBL1X

Column: 41598_2021_86974_MOESM3_ESM.xlsx-6_Unique_to_desmb_GO-BP-Unnamed_25
Caption: revealed 14 and 7 muscle-related TFs unique to desma and desmb, respectively (Supplementary Table **S2**)  Supplementary Table S2
Genes (8): ALX1, HOXA7, JUNB, MYBL1, NKX2-1, PTF1A, SOX7, ZNF589

Column: 41598_2021_86974_MOESM3_ESM.xlsx-6_Unique_to_desmb_GO-BP-Unnamed_26
Caption: revealed 14 and 7 muscle-related TFs unique to desma and desmb, respectively (Supplementary Table **S2**)  Supplementary Table S2
Genes (5): HMX1, SOX4, SOX7, TBL1X, UBTF

Column: 41598_2021_86974_MOESM3_ESM.xlsx-6_Unique_to_desmb_GO-BP-Unnamed_27
Caption: revealed 14 and 7 muscle-related TFs unique to desma and desmb, respectively (Supplementary Table **S2**)  Supplementary Table S2
Genes (7): E2F8, HMX1, HOXA1, HOXA7, NFE2L1, NKX6-3, SMARCC2

Column: 41598_2021_86974_MOESM3_ESM.xlsx-6_Unique_to_desmb_GO-BP-Unnamed_28
Caption: revealed 14 and 7 muscle-related TFs unique to desma and desmb, respectively (Supplementary Table **S2**)  Supplementary Table S2
Genes (6): ALX1, ARID5B, JUNB, PITX2, SMARCC2, ZFHX3

Column: 41598_2021_86974_MOESM3_ESM.xlsx-6_Unique_to_desmb_GO-BP-Unnamed_29
Caption: revealed 14 and 7 muscle-related TFs unique to desma and desmb, respectively (Supplementary Table **S2**)  Supplementary Table S2
Genes (6): E2F8, FOXL2, JUNB, SMARCC2, TBL1X, TFE3

Column: 41598_2021_86974_MOESM3_ESM.xlsx-6_Unique_to_desmb_GO-BP-Unnamed_32
Caption: revealed 14 and 7 muscle-related TFs unique to desma and desmb, respectively (Supplementary Table **S2**)  Supplementary Table S2
Genes (5): DLX4, E2F8, ELF5, JUNB, NR2F6

Column: 41598_2021_86974_MOESM3_ESM.xlsx-6_Unique_to_desmb_GO-BP-Unnamed_33
Caption: revealed 14 and 7 muscle-related TFs unique to desma and desmb, respectively (Supplementary Table **S2**)  Supplementary Table S2
Genes (5): AIRE, ID2, MYBL1, NFAT5, NKX6-3

Column: 41598_2021_86974_MOESM3_ESM.xlsx-6_Unique_to_desmb_GO-BP-Unnamed_34
Caption: revealed 14 and 7 muscle-related TFs unique to desma and desmb, respectively (Supplementary Table **S2**)  Supplementary Table S2
Genes (5): HDAC1, HLF, SNAI1, SOX4, TFE3

Column: 41598_2021_86974_MOESM3_ESM.xlsx-6_Unique_to_desmb_GO-BP-Unnamed_35
Caption: revealed 14 and 7 muscle-related TFs unique to desma and desmb, respectively (Supplementary Table **S2**)  Supplementary Table S2
Genes (5): DLX4, E2F8, NFATC3, SNAI2, TCF7

Column: 41598_2021_86974_MOESM3_ESM.xlsx-6_Unique_to_desmb_GO-BP-Unnamed_36
Caption: revealed 14 and 7 muscle-related TFs unique to desma and desmb, respectively (Supplementary Table **S2**)  Supplementary Table S2
Genes (5): AIRE, NKX6-3, PBX2, TWIST2, ZNF217

Column: 41598_2021_86974_MOESM3_ESM.xlsx-6_Unique_to_desmb_GO-BP-Unnamed_37
Caption: revealed 14 and 7 muscle-related TFs unique to desma and desmb, respectively (Supplementary Table **S2**)  Supplementary Table S2
Genes (5): CTNNB1, FOXO6, HDAC1, NFATC2, ZFHX3

Column: 41598_2021_86974_MOESM3_ESM.xlsx-6_Unique_to_desmb_GO-BP-Unnamed_38
Caption: revealed 14 and 7 muscle-related TFs unique to desma and desmb, respectively (Supplementary Table **S2**)  Supplementary Table S2
Genes (5): CDC5L, HMX1, NPAT, NR1I3, SMARCC2
